Gene lists read by software from the paper's tables and supplementary files (Rummagene). Names were converted to human gene symbols, whatever the organism studied; row order is not kept.

Genes (14): MET, PAK1, TRPC6, MAP2K1, AQP3, APEH, PRRT2, PIEZO1, CAMK2B, HSPG2, ATP2B4, TRPM7, LYN, MAPK1
Column: fcimb-14-1304839.nxml-Table_1-Putative_Host_Target

Paper: PMC10988762
